Paper: PMC6592777 (part 8 of 13)
Gene lists read by software from the paper's tables and supplementary files (Rummagene). Names were converted to human gene symbols, whatever the organism studied; row order is not kept.

Column: NIHMS1525330-supplement-Dataset_2.xlsx-FKBP12_NLS_2_µM_Rep3-Symbol
Caption: 10 µM compared to DMSO-treated control cells (Fig. 3d, Supplementary Fig. 5b, c, and **Supplementary Dataset 2**)
Genes (929): ABCF1, ABL1, ABT1, ACBD6, ACIN1, ACLY, ACTA1, ACTB, ACTBL2, ADAMTS15, ADAR, ADCY10, AFG2A, AGAP2, AGTPBP1, AHNAK2, AIMP1, AKAP1, AKAP8, AKAP9, ALB, ALDH18A1, ALDH1B1, ALDH2, ALPK3, ALYREF, AMOT, ANKHD1, ANKRD17, ANKRD28, ANKRD40, AP1G1, APOB, APOBEC3C, ARGFX, ARHGEF2, ARHGEF37, ASB17, ASCC3, ASPH, ATAD3A, ATAD3B, ATP10B, ATP6V1A, ATP6V1B2, ATP6V1D, ATXN2, ATXN2L, AURKA, AURKB, BCAS2, BCLAF1, BCOR, BEND3, BLM, BLOC1S4, BMS1, BOLA2B, BOP1, BRIX1, BUB3, BYSL, C12orf43, C1QBP, C1orf35, C1orf52, C8orf33, CAMSAP2, CAMSAP3, CAPRIN1, CAPZA1, CAPZA2, CAPZB, CASP12, CBS, CBX3, CBX4, CCAR2, CCDC137, CCDC59, CCDC86, CCDC88A, CCT2, CCT3, CCT4, CCT5, CCT6A, CCT8, CDC5L, CDCA8, CDK13, CDKN2A, CEBPZ, CGGBP1, CHD4, CHD6, CHERP, CHLSN, CHTOP, CIRBP, CKAP4, CKAP5, CKB, CLASP2, CLIP1, CLIP2, CLNS1A, CLSPN, CMAS, CMSS1, COIL, COL5A2, COL6A3, COPA, COPRS, CORO1C, CPSF1, CRKL, CSDE1, CSNK1A1, CSNK1E, CSNK2A1, CSNK2A2, CSNK2B, CTCF, CTPS1, CUL4B, CYFIP1, CYFIP2, DAP3, DARS1, DBN1, DCAF16, DDB1, DDT, DDTL, DDX1, DDX10, DDX17, DDX18, DDX20, DDX21, DDX24, DDX27, DDX28, DDX31, DDX39B, DDX3X, DDX41, DDX47, DDX49, DDX5, DDX50, DDX51, DDX52, DDX54, DDX55, DDX56, DDX6, DDX60, DEK, DENND4B, DHX15, DHX29, DHX30, DHX33, DHX36, DHX37, DHX57, DHX9, DICER1, DIMT1, DKC1, DNAJA1, DNAJC13, DNAJC7, DOCK7, DPY30, DRG1, DYNC2H1, DYNLL1, E2F7, EBNA1BP2, EEF1A1, EEF1B2, EEF1D, EEF1G, EEF2, EFTUD2, EGFR, EIF2B1, EIF2S1, EIF2S2, EIF2S3, EIF3A, EIF3B, EIF3D, EIF3F, EIF3G, EIF3I, EIF3L, EIF4A1, EIF4A3, EIF4B, EIF4G1, EIF5AL1, EIF5B, EIF6, ELAVL1, ELOA, ELOB, EMG1, EP400, EPRS1, ERH, ESF1, EVPL, EWSR1, EXOSC1, EXOSC10, EXOSC2, EXOSC3, EXOSC4, EXOSC5, EXOSC6, EXOSC7, EXOSC8, EXOSC9, FAM120A, FAM193B, FAM32A, FARSB, FASN, FAU, FBL, FIP1L1, FKBP10, FKBP1A, FKBP1B, FKBP1C, FLNA, FMR1, FNDC1, FTSJ3, FUBP3, FUS, FXR1, FXR2, G3BP1, G3BP2, GAL3ST1, GAR1, GART, GATAD2A, GATAD2B, GATD3, GEMIN4, GEMIN5, GLYR1, GNL2, GNL3, GNL3L, GOLGA2, GPANK1, GPATCH4, GRIPAP1, GRSF1, GRWD1, GTF2H2C_2, GTF2I, GTF3C1, GTF3C2, GTF3C3, GTF3C4, GTF3C5, GTPBP4, H1-0, H1-10, H1-2, H1-5, H1-6, H2AC1, H2AC17, H2AC20, H2AC21, H2AJ, H2AX, H2AZ1, H2AZ2, H2BC12L, H2BC13, H2BC14, H2BC18, H3-3B, H3-7, H3C12, H4C16, HAAO, HACD3, HADHA, HDAC1, HDAC2, HDX, HEATR1, HERC5, HLA-DQB1, HMX3, HNRNPA0, HNRNPA1, HNRNPA1L2, HNRNPA2B1, HNRNPA3, HNRNPAB, HNRNPC, HNRNPD, HNRNPDL, HNRNPF, HNRNPH1, HNRNPH2, HNRNPK, HNRNPL, HNRNPM, HNRNPR, HNRNPU, HNRNPUL1, HNRNPUL2, HP1BP3, HSP90AA1, HSPA1B, HSPA1L, HSPA4, HSPA5, HSPA6, HSPA8, HSPA9, HSPD1, HTATSF1, HUWE1, IARS1, IDE, IGF2BP1, IGF2BP2, IGF2BP3, IK, ILF2, ILF3, IMP4, IPO4, IPO8, IQGAP1, IQSEC3, IRS4, ISG20L2, IVNS1ABP, JAK1, JMJD6, JSRP1, KCTD17, KCTD2, KCTD5, KDM1A, KHDRBS1, KIAA1614, KIF11, KIF20B, KIF2A, KIF2C, KMT2A, KNOP1, KPNA2, KPRP, KRI1, KRR1, KRT1, KRT10, KRT16, KRT2, KRT5, KRT6A, KRT76, KRT9, LAP3, LARP1, LARP4, LARP7, LAS1L, LBR, LEO1, LIMD1, LLPH, LRPPRC, LRRC59, LRRFIP1, LRRFIP2, LRRIQ1, LSM4, LTV1, LUC7L2, LYAR, LYST, MACROH2A1, MAGED2, MAGI3, MAK16, MAP1B, MAP4, MAP7, MATR3, MAZ, MIF, MKI67, MMP11, MOCOS, MORC2, MORF4L1, MORF4L2, MOV10, MPDZ, MPHOSPH10, MPHOSPH6, MRM3, MROH2B, MRPL12, MRPL15, MRPL22, MRPS17, MRPS18B, MRPS22, MRPS23, MRPS26, MRPS5, MRPS7, MRTO4, MSI1, MSI2, MTA2, MTDH, MTPAP, MTREX, MYBBP1A, MYCBP, MYH9, MYL6, MYO1B, MYO1D, NACA, NACA2, NAP1L1, NAT10, NCAPD2, NCAPH, NCBP1, NEFH, NEK9, NEMF, NFX1, NHP2, NIFK, NKRF, NLN, NOB1, NOC2L, NOC3L, NOC4L, NOD1, NOL10, NOL6, NOL7, NOL8, NOL9, NOLC1, NOM1, NONO, NOP10, NOP14, NOP16, NOP2, NOP53, NOP56, NOP58, NPHP3, NPM1, NPM3, NSA2, NSD2, NSUN2, NSUN5, NUCLEOLIN, NUFIP2, NUP153, NUP42, NUSAP1, NVL, NXN, OGFR, OTUD4, OTULIN, P4HB, PABPC1, PABPC1L2B, PABPC4, PABPC5, PAK1IP1, PAPSS2, PARP1, PARP2, PAXBP1, PBRM1, PCBP1, PCBP2, PCYT1A, PDCD11, PDIA3, PDIA4, PDIA6, PELP1, PES1, PFAS, PFKFB3, PGAM5, PHAX, PHF6, PHRF1, PLCG1, PLEK, PLEKHG4, PLK1, PLPBP, PLRG1, PLS3, PMPCB, PNMA8A, PNN, PNO1, POLDIP3, POLR1A, POLR1B, POLR1E, POLR1G, POLR2A, POLR2B, POLRMT, POP1, POP4, POP7, PPAN, PPAN-P2RY11, PPIA, PPM1B, PPM1G, PPP1CB, PPP1CC, PPP1R10, PPP1R16B, PPP2R2A, PPP6R3, PRC1, PRDX1, PRDX4, PRKDC, PRKRA, PRMT1, PRMT5, PRP4K, PRPF19, PRPF3, PRPF31, PRPF4, PRPF6, PRPF8, PRRC2A, PRRC2B, PRRC2C, PRSS1, PRSS3, PSIP1, PSMA5, PSME4, PTBP1, PTOV1, PTPN13, PUF60, PUM3, PURA, PWP1, PWP2, PYM1, RABGGTB, RAE1, RAF1, RANBP2, RARS1, RBBP4, RBBP6, RBBP7, RBM10, RBM14, RBM19, RBM28, RBM3, RBM34, RBM39, RBM4, RBM4B, RBM5, RBMX, RCC2, RCL1, REXO4, RFC2, RFC4, RFC5, RGPD6, RIOK1, RIOX2, RMDN2, RMP64, RNPS1, ROCK1, RPF1, RPF2, RPL10, RPL10A, RPL11, RPL12, RPL13, RPL13A, RPL14, RPL15, RPL17, RPL18, RPL18A, RPL19, RPL21, RPL22, RPL22L1, RPL23, RPL23A, RPL24, RPL26, RPL27, RPL27A, RPL28, RPL29, RPL3, RPL30, RPL31, RPL32, RPL34, RPL35, RPL35A, RPL36, RPL36AL, RPL37A, RPL38, RPL39, RPL3L, RPL4, RPL5, RPL6, RPL7, RPL7A, RPL7L1, RPL8, RPLP0, RPLP1, RPLP2, RPN1, RPP25L, RPP30, RPS10, RPS11, RPS12, RPS13, RPS14, RPS15, RPS15A, RPS16, RPS17, RPS18, RPS19, RPS19BP1, RPS2, RPS20, RPS21, RPS23, RPS24, RPS25, RPS27, RPS27A, RPS27L, RPS28, RPS29, RPS3, RPS3A, RPS4X, RPS5, RPS6, RPS7, RPS8, RPS9, RRBP1, RRP1, RRP12, RRP15, RRP1B, RRP36, RRP7A, RRP8, RRP9, RRS1, RSBN1, RSBN1L, RSL1D1, RTCB, RTKN2, RUVBL1, RUVBL2, SAP30, SART1, SART3, SBF1, SDAD1, SEC16A, SEC63, SENP5, SERBP1, SF3A1, SF3A2, SF3A3, SF3B1, SF3B2, SF3B3, SF3B4, SF3B5, SF3B6, SFPQ, SIN3A, SKIC8, SKP1, SLC25A10, SLC25A13, SLC25A4, SLC25A5, SLC25A6, SLIT2, SLX9, SMARCA4, SMARCA5, SMARCC1, SMARCC2, SMARCE1, SMC3, SMC4, SMCHD1, SMNDC1, SMU1, SNRNP200, SNRNP40, SNRPA1, SNRPB, SNRPC, SNRPD1, SNRPD2, SNRPD3, SNRPE, SNRPF, SNRPG, SNRPN, SNU13, SNX29, SON, SPATS2, SPATS2L, SPG11, SPIN1, SPINDOC, SPOUT1, SPTAN1, SPTBN1, SPTY2D1, SRP14, SRP68, SRP72, SRP9, SRPK1, SRPK2, SRRM2, SRSF1, SRSF10, SRSF12, SRSF2, SRSF3, SRSF5, SRSF6, SRSF7, SRSF9, SSB, STARD5, STAU1, STK38, STK38L, STRAP, STRBP, SUB1, SUPT5H, SURF6, SUZ12, SYNCRIP, SYNE1, TAB1, TAF15, TAF1C, TAF2, TAF4, TARDBP, TASOR, TBC1D4, TBL2, TBL3, TCAF1, TCEAL1, TCEAL4, TCOF1, TCP1, TEX10, TFB1M, TFIP11, THAP11, THOC2, THOC3, THOC5, THRAP3, TMA16, TMEM171, TMPO, TNRC6B, TOE1, TOGARAM2, TOP1, TP53, TPM3, TPRX1, TPX2, TRA2A, TRA2B, TRANK1, TRIM26, TRIM28, TRIM39, TRIP12, TRMT1L, TSLIG3A, TSR1, TTN, TUBA1A, TUBA4A, TUBB, TUBB4B, TULP4, TUT4, TUT7, TXN, TXNDC12, TXNRD1, TXNRD2, U2SURP, UBE2O, UGGT1, UPF1, UPF3B, URB1, URB2, USP10, USP15, USP39, USP7, UTP11, UTP14A, UTP18, UTP20, UTP4, VARS1, VCP, VIM, WDR12, WDR18, WDR3, WDR36, WDR43, WDR46, WDR5, WDR55, WDR6, WDR74, WDR75, WDR77, WWC3, XRCC5, XRCC6, XRN2, YBX1, YBX3, YLPM1, YTHDC2, YWHAB, YWHAE, YWHAQ, YWHAZ, ZC2HC1A, ZC3H13, ZC3H15, ZC3HAV1, ZC3HAV1L, ZCCHC3, ZCCHC9, ZFPM1, ZFR, ZNF292, ZNF346, ZNF48, ZNF574, ZNF629, ZNF668, ZNF689, ZNF724, ZNF768, ZNF862, ZRANB2

Column: NIHMS1525330-supplement-Dataset_2.xlsx-FKBP12_NLS_protein_2_µM_Rep1-Symbol
Caption: 10 µM compared to DMSO-treated control cells (Fig. 3d, Supplementary Fig. 5b, c, and **Supplementary Dataset 2**)
Genes (1132): AAMP, ABCC3, ABCF1, ABCF2, ABT1, ACAP2, ACAT1, ACIN1, ACLY, ACTA1, ACTB, ACTBL2, ACTL6A, ACTR1A, ACTR1B, ADAR, ADNP, AFG2A, AGO1, AGO2, AGO3, AGO4, AGTPBP1, AIMP1, AIMP2, AIP, AKAP1, ALDH18A1, ALDH1B1, ALDH2, ALKBH5, ALYREF, ANAPC10, ANAPC7, ANKHD1, ANKHD1-EIF4EBP3, ANKRD17, ANKRD28, ANKRD52, ANLN, AP3B1, AP3D1, APOBEC3C, ARHGAP21, ARHGEF2, ARID2, ARID4B, ARK2N, ARL6IP4, ASCC3, ASPH, ASTE1, ATAD3B, ATP5F1B, ATP6V1A, ATP6V1B2, ATP6V1D, ATP6V1E1, ATP6V1F, ATP6V1G1, ATXN2, ATXN2L, AURKA, AURKB, BACH2, BAG2, BCAS2, BCCIP, BCLAF1, BCOR, BCR, BDP1, BEND3, BLM, BLOC1S4, BLTP3A, BMS1, BOD1L1, BOLA2B, BOP1, BRIX1, BUB3, BYSL, C19orf53, C1QBP, C1orf35, C1orf52, C8orf33, CACYBP, CAD, CAMSAP1, CAMSAP3, CAPRIN1, CAPZA1, CAPZB, CARS1, CASC3, CASP2, CBLL1, CBS, CBX3, CBX4, CCAR2, CCDC117, CCDC12, CCDC124, CCDC137, CCDC59, CCDC86, CCDC9, CCT2, CCT4, CCT5, CCT6A, CCT7, CCT8, CDC16, CDC27, CDC40, CDC42EP1, CDC5L, CDC73, CDCA8, CDK12, CDK13, CDK9, CDKN2A, CDX2, CEBPZ, CEP170, CFAP20, CHD3, CHD4, CHD5, CHD7, CHD8, CHD9, CHERP, CHLSN, CHTOP, CIAPIN1, CIRBP, CKAP2, CKAP5, CKB, CLNS1A, CLSPN, CLTC, CMSS1, CNBP, CNN3, CNOT2, COL6A1, COPA, COPRS, CORO1C, CPNE3, CPSF6, CRKL, CSDE1, CSK, CSNK1A1, CSNK1E, CSNK2A1, CSNK2A2, CSNK2B, CTCF, CTNNB1, CTPS1, CTTN, CTU1, CXXC1, CYCS, DAP3, DARS1, DAXX, DBR1, DCAF1, DCAF13, DCAF16, DDA1, DDB1, DDT, DDTL, DDX1, DDX10, DDX17, DDX18, DDX20, DDX21, DDX23, DDX24, DDX27, DDX28, DDX31, DDX39B, DDX3X, DDX3Y, DDX41, DDX47, DDX49, DDX5, DDX50, DDX51, DDX52, DDX54, DDX55, DDX56, DDX6, DEK, DES, DFFA, DGCR8, DHX15, DHX29, DHX30, DHX36, DHX37, DHX38, DHX57, DHX8, DHX9, DIMT1, DKC1, DNAJA1, DNAJA3, DNAJC7, DNM3, DOCK7, DPF2, DPY30, DRG1, DSP, DTL, DTNBP1, DVL2, DVL3, DYNC2H1, DYNLL1, E2F7, EBNA1BP2, ECD, EEF1A1, EEF1B2, EEF1D, EEF1G, EEF2, EEFSEC, EFTUD2, EIF2AK1, EIF2AK2, EIF2B1, EIF2B2, EIF2B4, EIF2S1, EIF2S2, EIF2S3, EIF3A, EIF3B, EIF3D, EIF3E, EIF3F, EIF3G, EIF3I, EIF3L, EIF4A1, EIF4A3, EIF4B, EIF4G1, EIF4G2, EIF5AL1, EIF5B, EIF6, ELAC2, ELAVL1, ELOB, EMD, EMG1, EPRS1, ERCC6L, ERH, ESF1, ESPL1, EWSR1, EXOSC1, EXOSC10, EXOSC2, EXOSC3, EXOSC4, EXOSC5, EXOSC7, EXOSC9, EZH2, FAM120A, FAM193A, FARSA, FARSB, FASN, FAU, FBL, FCF1, FIP1L1, FKBP1A, FKBP1C, FLCN, FLNA, FLNB, FLNC, FMN2, FMR1, FRG1, FTSJ3, FUS, FXR1, FXR2, G3BP1, G3BP2, GAR1, GART, GATAD2A, GATAD2B, GATD1, GATD3, GEMIN4, GEMIN5, GID8, GIGYF2, GMPS, GNB1L, GNL2, GNL3, GNL3L, GOLGA2, GOLGA3, GON4L, GOPC, GPATCH4, GPATCH8, GPN1, GRB2, GRSF1, GRWD1, GSPT1, GSPT2, GTF2H2C_2, GTF2I, GTF3C1, GTF3C2, GTF3C3, GTF3C4, GTF3C5, GTPBP2, GTPBP4, GTSE1, H1-0, H1-10, H1-2, H1-4, H1-6, H2AC1, H2AC17, H2AC20, H2AC21, H2AJ, H2AX, H2AZ1, H2AZ2, H2BC12L, H2BC13, H2BC14, H2BC18, H3-3B, H3C12, H4C16, HABP4, HACD3, HADHA, HADHB, HAT1, HDAC1, HDAC2, HDLBP, HDX, HECTD1, HEPHL1, HERC2, HEXIM1, HMGA1, HMGN1, HMMR, HMX3, HNRNPA0, HNRNPA1, HNRNPA1L2, HNRNPA2B1, HNRNPA3, HNRNPAB, HNRNPC, HNRNPD, HNRNPDL, HNRNPF, HNRNPH1, HNRNPH2, HNRNPK, HNRNPL, HNRNPLL, HNRNPM, HNRNPR, HNRNPU, HNRNPUL1, HP1BP3, HSP90AA1, HSP90AB1, HSPA1B, HSPA1L, HSPA5, HSPA6, HSPA8, HSPA9, HSPD1, HSPH1, HTATSF1, HUWE1, IARS1, ICE1, IGF2BP1, IGF2BP2, ILF2, ILF3, INCENP, IPO4, IPO5, IPO8, IRS4, ISY1, IVNS1ABP, JMJD6, JUN, JUP, KARS1, KBTBD6, KCTD12, KCTD17, KCTD2, KCTD5, KEAP1, KHDRBS1, KHSRP, KIAA1671, KIF11, KIF2A, KIF2C, KIF4A, KIFC1, KNOP1, KPNA2, KRABD3, KRI1, KRR1, KRT5, KRT9, KTN1, LARP1, LARP4, LARP7, LARS1, LAS1L, LBR, LEMD3, LIMA1, LIMD1, LIN28B, LLGL1, LLPH, LRPPRC, LRRC59, LRRFIP1, LSM14A, LSM3, LTV1, LUC7L2, LUZP1, LYAR, MACROH2A1, MAGED1, MAP1A, MAP1B, MAP1S, MAP3K4, MAP3K7, MAP4, MATK, MATR3, MAZ, MCM3, MCM8, MCMBP, MDN1, MED1, MEPCE, MGA, MICU2, MIF, MKRN2, MORC2, MORF4L1, MORF4L2, MOV10, MPHOSPH6, MRFAP1, MRM3, MRPL12, MRPL15, MRPL21, MRPL24, MRPL3, MRPL4, MRPL40, MRPL46, MRPS18B, MRPS22, MRPS26, MRPS34, MRPS35, MRPS7, MRTO4, MSI2, MSL1, MTA1, MTA2, MTDH, MTF2, MTHFD1L, MTMR1, MTPAP, MTPN, MTREX, MYBBP1A, MYCBP, MYH9, MYO1B, NAA35, NACA, NAF1, NAP1L1, NAP1L4, NAT10, NAV3, NCAPD2, NCAPH, NCBP2, NCOA5, NCOR1, NEK9, NELFE, NEMF, NFRKB, NFX1, NHP2, NIFK, NIP7, NISCH, NKRF, NKTR, NOB1, NOC2L, NOC3L, NOC4L, NOL6, NOL7, NOL9, NOLC1, NOM1, NONO, NOP10, NOP14, NOP16, NOP2, NOP53, NOP56, NOP58, NOP9, NOSIP, NPM1, NPM3, NRAP, NRDC, NSA2, NSUN2, NSUN5, NT5DC2, NUCLEOLIN, NUFIP2, NUMA1, NUP133, NUP153, NUP42, NUP50, NUSAP1, NVL, NXF1, NXN, OBI1, OGFR, OTUB1, OTUD4, P4HB, PA2G4, PABPC1, PABPC4, PABPN1, PAF1, PAK1IP1, PALM2AKAP2, PARP1, PARP2, PATL1, PATZ1, PCBP1, PCBP2, PCNX3, PDCD11, PDIA3, PDIA4, PDIA6, PDS5A, PELP1, PER1, PES1, PFAS, PFKFB3, PFKFB4, PGAM5, PHAX, PHF10, PHF3, PHF5A, PHF6, PHF8, PIAS4, PIN1, PIP5K1A, PJA2, PKN2, PLK1, PLRG1, PLS3, PNN, PNO1, POLA2, POLDIP3, POLR1A, POLR1B, POLR1E, POLR1G, POLR1H, POLR2A, POLR2B, POLR2E, POLRMT, POP1, POTEE, PPAN, PPAN-P2RY11, PPHLN1, PPIA, PPIH, PPIL4, PPM1B, PPM1G, PPP1CA, PPP1CB, PPP1R10, PPP4R2, PPP6R1, PPP6R3, PQBP1, PRC1, PRDX1, PRDX2, PRDX4, PRKAR1A, PRKDC, PRKRA, PRMT1, PRMT3, PRMT5, PROSER2, PRP4K, PRPF19, PRPF3, PRPF31, PRPF4, PRPF40A, PRPF6, PRPF8, PRPS1, PRPS1L1, PRPS2, PRR12, PRRC2A, PRRC2B, PRRC2C, PSMA2, PSMA4, PSMA5, PSMC1, PSMC2, PSMC4, PSMD1, PSMD11, PSMD2, PTBP1, PTCD3, PTOV1, PUF60, PUM3, PURA, PWP1, PWP2, PYM1, QPCT, QPRT, RABGGTB, RACGAP1, RACK1, RAD54B, RAE1, RAN, RANBP3, RANBP9, RAPGEF6, RARS1, RBBP4, RBBP6, RBBP7, RBM10, RBM14, RBM15, RBM19, RBM22, RBM28, RBM3, RBM34, RBM39, RBM4, RBM5, RBM6, RBM7, RBMX, RCC2, RCL1, RECQL4, REXO4, RFC3, RIF1, RIOK1, RIOK2, RIOX2, RNF138, RNPS1, RPAP1, RPF1, RPF2, RPL10, RPL10A, RPL11, RPL12, RPL13, RPL13A, RPL14, RPL15, RPL17, RPL18, RPL18A, RPL19, RPL21, RPL22, RPL22L1, RPL23, RPL23A, RPL24, RPL26, RPL27, RPL27A, RPL28, RPL29, RPL3, RPL30, RPL31, RPL32, RPL34, RPL35, RPL35A, RPL36, RPL36AL, RPL37A, RPL38, RPL39, RPL3L, RPL4, RPL5, RPL6, RPL7, RPL7A, RPL7L1, RPL8, RPLP0, RPLP1, RPLP2, RPP30, RPRD2, RPS10, RPS11, RPS12, RPS13, RPS14, RPS15, RPS15A, RPS16, RPS17, RPS18, RPS19, RPS2, RPS20, RPS23, RPS24, RPS25, RPS27, RPS27A, RPS28, RPS29, RPS3, RPS3A, RPS4X, RPS5, RPS6, RPS7, RPS8, RPS9, RPSA2, RRBP1, RRM1, RRP1, RRP12, RRP15, RRP1B, RRP7A, RRP8, RRS1, RSBN1L, RSL1D1, RSL24D1, RTCB, RUVBL1, RUVBL2, SAFB, SAFB2, SAP30, SART1, SART3, SCAF1, SCML2, SDAD1, SEC63, SECISBP2, SENP3, SERBP1, SET, SETD2, SETX, SF1, SF3A1, SF3A2, SF3A3, SF3B1, SF3B2, SF3B3, SF3B4, SF3B5, SF3B6, SFPQ, SIN3A, SIRT1, SKIC8, SLAIN1, SLAIN2, SLC25A1, SLC25A10, SLC25A11, SLC25A13, SLC25A3, SLC25A5, SLC25A6, SLC4A1AP, SLIT2, SMARCA1, SMARCA4, SMARCA5, SMARCAD1, SMARCC1, SMARCC2, SMC2, SMC4, SMCHD1, SMG5, SMN1, SMN2, SMNDC1, SMU1, SND1, SNRNP200, SNRNP40, SNRNP70, SNRPA, SNRPA1, SNRPB, SNRPB2, SNRPD1, SNRPD2, SNRPD3, SNRPE, SNRPF, SNRPG, SNRPN, SNU13, SORD, SPATS2L, SPIN1, SPIN2B, SPINDOC, SPOUT1, SPTAN1, SPTB, SPTBN1, SPTY2D1, SRFBP1, SRP14, SRP72, SRP9, SRPK1, SRPK2, SRRM2, SRRT, SRSF1, SRSF10, SRSF12, SRSF2, SRSF3, SRSF4, SRSF5, SRSF6, SRSF7, SRSF9, SSB, STAU1, STAU2, STIP1, STK38, STK38L, STRAP, STRBP, SUB1, SUPT4H1, SUPT5H, SURF6, SUZ12, SYNCRIP, TAB1, TAB2, TAF15, TAF2, TAF4, TANC1, TARDBP, TASOR2, TBC1D10B, TBC1D4, TBL2, TBL3, TCEAL1, TCERG1, TCF25, TCOF1, TCP1, TECR, TET2, TEX10, THAP11, THOC1, THOC2, THRAP3, TLK1, TLK2, TMA16, TMPO, TNRC6B, TOE1, TOP1, TOP1MT, TP53, TPM3, TPX2, TRA2A, TRA2B, TRIM25, TRIM26, TRIM28, TRIM33, TRIM56, TRIM65, TRIP12, TRIP4, TRIP6, TRMT1, TRMT10C, TRMT1L, TRMT2A, TRRAP, TSLIG3A, TSPYL1, TSR1, TSSC4, TUBA1A, TUBA4A, TUBB, TUBB1, TUBB4B, TUBB6, TUT7, TWF1, TXN, TXNDC12, TXNDC5, TXNRD1, TXNRD2, TXNRD3, TYSND1, U2AF1, U2SURP, UBA1, UBA52, UBA6, UBAP2, UBAP2L, UBE2O, UBE4A, UGGT1, UHRF1, UIMC1, UPF1, UPF3B, UQCRH, URB1, URB2, USP10, USP15, USP39, USP9X, UTP11, UTP14A, UTP18, UTP20, UTP4, VCP, VIM, VIRMA, VRK2, WAC, WAPL, WARS1, WDR12, WDR26, WDR3, WDR33, WDR36, WDR43, WDR5, WDR55, WDR6, WDR74, WDR77, WDR81, WDR82, WIZ, XIAP, XRCC5, XRCC6, XRN2, YBX1, YBX3, YLPM1, YTHDC1, YTHDC2, YTHDF2, YWHAE, YWHAG, YWHAQ, YWHAZ, ZBTB24, ZC3H11A, ZC3H15, ZC3H18, ZC3HAV1, ZC3HAV1L, ZCCHC8, ZCCHC9, ZDBF2, ZFC3H1, ZFR, ZKSCAN8, ZNF275, ZNF326, ZNF346, ZNF385A, ZNF428, ZNF430, ZNF445, ZNF460, ZNF48, ZNF574, ZNF585A, ZNF585B, ZNF629, ZNF638, ZNF689, ZNF711, ZNF768, ZNF787, ZRANB2, ZXDC, ZYX

Column: NIHMS1525330-supplement-Dataset_2.xlsx-FKBP12_NLS_protein_2_µM_Rep2-Symbol
Caption: 10 µM compared to DMSO-treated control cells (Fig. 3d, Supplementary Fig. 5b, c, and **Supplementary Dataset 2**)
Genes (928): ABCF1, ABT1, ACAP2, ACIN1, ACLY, ACTA1, ACTB, ACTBL2, ADAR, AFG2A, AFG2B, AGO4, AGTPBP1, AIMP1, AIMP2, AKAP1, AKAP8, AKAP9, ALB, ALDH18A1, ALDH1A1, ALDH1B1, ALDH2, ALYREF, AMOT, ANAPC1, ANKHD1, ANKRD17, ANKRD28, AP2A1, AP2A2, APOBEC3C, ARGLU1, ARHGEF2, ARID2, ASCC3, ASPH, ATAD3A, ATAD3B, ATP6V1A, ATP6V1B2, ATP6V1G1, ATXN2, ATXN2L, AURKA, BCAS2, BCLAF1, BEND3, BLM, BMS1, BOLA2B, BOP1, BRIX1, BUB3, BUD13, BYSL, C12orf43, C18orf21, C19orf53, C1QBP, C1orf35, C1orf52, C8orf33, CACNA2D2, CALM3, CAMSAP3, CAPRIN1, CAPZA1, CAPZB, CASC3, CBLL1, CBX3, CBX4, CBX6, CCDC12, CCDC137, CCDC86, CCT2, CCT5, CDC5L, CDCA8, CDK12, CDK13, CDKN2A, CDX2, CEBPZ, CEP170, CFAP20, CHD3, CHD4, CHD5, CHERP, CHLSN, CHTOP, CIRBP, CKAP2, CKAP4, CKAP5, CLNS1A, CMSS1, CNBP, CNKSR2, COIL, COPRS, CORO1C, CPNE3, CPSF1, CPSF2, CPSF4, CPSF6, CRKL, CSDE1, CSNK1A1, CSNK1E, CSNK2A1, CSNK2A2, CSNK2B, CTCF, CYCS, DARS1, DCAF13, DCAF16, DDB1, DDX1, DDX10, DDX17, DDX18, DDX20, DDX21, DDX24, DDX27, DDX28, DDX31, DDX39B, DDX3X, DDX41, DDX47, DDX49, DDX5, DDX50, DDX51, DDX52, DDX54, DDX55, DDX56, DDX6, DECR1, DGCR8, DHX15, DHX29, DHX30, DHX36, DHX37, DHX57, DHX8, DHX9, DICER1, DIMT1, DKC1, DNAH10, DNAJA1, DNAJA2, DNAJA3, DNAJC13, DNMT1, DOCK7, DPH7, DRG1, DROSHA, DSC2, DUS3L, DYNC2H1, EBNA1BP2, ECT2, EEF1A1, EEF1B2, EEF1D, EEF1G, EEF2, EFTUD2, EIF2AK2, EIF2S1, EIF2S2, EIF2S3, EIF3A, EIF3B, EIF3D, EIF3E, EIF3F, EIF3G, EIF3I, EIF3M, EIF4A1, EIF4A3, EIF4B, EIF4G1, EIF5AL1, EIF6, ELAVL1, ELOA, ELOB, EMD, EMG1, EPRS1, ERH, ESF1, EWSR1, EXOSC1, EXOSC10, EXOSC2, EXOSC3, EXOSC4, EXOSC5, EXOSC6, EXOSC7, EXOSC8, EXOSC9, FAM120A, FAM32A, FARSB, FASN, FAU, FBL, FHL2, FIP1L1, FKBP1A, FKBP1B, FKBP1C, FLNA, FLNB, FLNC, FMR1, FTSJ3, FUS, FXR1, FXR2, G3BP1, G3BP2, GAR1, GATAD2A, GATAD2B, GEMIN4, GID8, GLYR1, GNL2, GNL3, GNL3L, GOLGA2, GOLGA3, GPATCH4, GPBP1, GRN, GRSF1, GRWD1, GTF2H2C_2, GTF2I, GTF3C1, GTF3C2, GTF3C4, GTF3C5, GTPBP1, GTPBP4, GZF1, H1-0, H1-1, H1-10, H1-2, H1-3, H1-4, H1-5, H1-6, H2AC1, H2AC17, H2AC20, H2AC21, H2AC25, H2AJ, H2AX, H2AZ1, H2AZ2, H2BC14, H2BC18, H3-3B, H3-7, H3C12, H4C16, HACD3, HCFC1, HDAC2, HDX, HEATR1, HEATR3, HERC5, HEXIM1, HJURP, HMGA1, HMX3, HNRNPA0, HNRNPA1, HNRNPA2B1, HNRNPA3, HNRNPAB, HNRNPC, HNRNPD, HNRNPDL, HNRNPF, HNRNPH1, HNRNPH2, HNRNPK, HNRNPL, HNRNPLL, HNRNPM, HNRNPR, HNRNPU, HNRNPUL1, HNRNPUL2, HP1BP3, HSPA1B, HSPA1L, HSPA2, HSPA5, HSPA6, HSPA8, HSPA9, HSPD1, HTATSF1, HUWE1, IARS1, IGF2BP1, IGF2BP2, IGF2BP3, IK, ILF2, ILF3, INCENP, IPO4, IQGAP2, IRS4, ISG20L2, ISY1, IVNS1ABP, JAK1, JMJD6, JUN, KCTD17, KCTD2, KCTD5, KHDRBS1, KHSRP, KIF11, KIF2A, KIFC1, KNOP1, KPNA2, KRI1, KRR1, KRT10, KRT73, KRT74, KTN1, LARP1, LARP4, LARP4B, LAS1L, LBR, LENG8, LEO1, LIN7A, LIN7C, LLPH, LRRC59, LSM12, LSM4, LTV1, LUC7L2, LYAR, MACROH2A1, MAGED1, MAGED2, MAP1B, MAP3K4, MAP3K7, MAP4, MAP7D1, MATR3, MAZ, MCM3, MCM9, MDN1, MGA, MICU1, MIF, MKI67, MKRN2, MOB2, MORC2, MORF4L1, MORF4L2, MOV10, MPHOSPH10, MPHOSPH6, MPLKIP, MRM3, MRPL12, MRPL15, MRPL32, MRPL41, MRPL50, MRPS26, MRPS34, MRPS5, MRPS7, MRPS9, MRTO4, MSI1, MSI2, MTA2, MTDH, MTPAP, MTREX, MYBBP1A, MYCBP, MYEF2, MYH9, MYL6, MYO1B, MYO1C, MYO1D, NACA, NAP1L1, NAT10, NCBP1, NEFM, NEK9, NEMF, NFX1, NFXL1, NHP2, NIFK, NIP7, NKRF, NKTR, NOA1, NOC2L, NOC3L, NOC4L, NOL6, NOL7, NOL8, NOL9, NOLC1, NOM1, NONO, NOP10, NOP14, NOP16, NOP2, NOP53, NOP56, NOP58, NOSIP, NPM1, NPM3, NSA2, NSD2, NSUN2, NSUN5, NUCLEOLIN, NUFIP2, NUP50, NUSAP1, NVL, NXN, OBSL1, OTUD4, P4HB, PABPC1, PABPC1L2B, PABPC4, PAF1, PAK1IP1, PARN, PARP1, PARP2, PATL1, PATZ1, PCBP1, PCBP2, PDCD11, PDIA3, PDIA4, PDIA6, PELP1, PES1, PFKFB3, PGAM5, PHAX, PHF3, PHF5A, PHF6, PHF8, PIK3R3, PIP5K1A, PKN2, PLCD3, PLK1, PLRG1, PLS3, PNN, PNO1, POLDIP3, POLR1A, POLR1B, POLR1C, POLR1E, POLR1G, POLR2A, POLR2B, POLR2E, POLR3A, POLRMT, POP1, POP4, POP7, PPAN, PPAN-P2RY11, PPHLN1, PPIH, PPM1B, PPM1G, PPP1CA, PPP1CB, PPP1R10, PPP6R3, PQBP1, PRC1, PRDX1, PRDX4, PRKDC, PRKRA, PRMT1, PRMT5, PRPF19, PRPF3, PRPF31, PRPF4, PRPF6, PRPF8, PRRC2A, PRRC2B, PRRC2C, PSMC2, PSMC3, PSMD2, PSRC1, PTBP1, PTCD3, PTOV1, PUF60, PUM3, PURA, PWP1, PWP2, PYM1, QPCT, QPCTL, RACK1, RAD50, RADIL, RAE1, RARS1, RBBP4, RBBP6, RBBP7, RBM10, RBM14, RBM15, RBM19, RBM28, RBM3, RBM34, RBM39, RBM4, RBM42, RBM5, RBM6, RBM8A, RBMX, RCC2, RCL1, REC8, RECQL4, REXO4, RFC1, RFC3, RIF1, RIOK1, RIOX2, RMP64, RNF113A, RNPS1, RPF1, RPF2, RPL10, RPL10A, RPL11, RPL12, RPL13, RPL13A, RPL14, RPL15, RPL17, RPL18, RPL18A, RPL19, RPL21, RPL22, RPL22L1, RPL23, RPL23A, RPL24, RPL26, RPL27, RPL27A, RPL28, RPL29, RPL3, RPL30, RPL31, RPL32, RPL34, RPL35, RPL35A, RPL36, RPL36AL, RPL37, RPL37A, RPL38, RPL39, RPL3L, RPL4, RPL5, RPL6, RPL7, RPL7A, RPL7L1, RPL8, RPLP0, RPLP1, RPLP2, RPP25L, RPP30, RPP38, RPS10, RPS11, RPS12, RPS13, RPS14, RPS15, RPS15A, RPS16, RPS17, RPS18, RPS19, RPS19BP1, RPS2, RPS20, RPS23, RPS24, RPS25, RPS27, RPS27A, RPS27L, RPS28, RPS29, RPS3, RPS3A, RPS4X, RPS5, RPS6, RPS7, RPS8, RPS9, RRBP1, RRP1, RRP12, RRP15, RRP1B, RRP36, RRP7A, RRP8, RRP9, RRS1, RSBN1, RSBN1L, RSL1D1, RTCB, RUVBL1, SAFB2, SAP18, SAP30, SART1, SART3, SCAF1, SDAD1, SEC63, SENP3, SERBP1, SF3A1, SF3A2, SF3A3, SF3B1, SF3B2, SF3B3, SF3B4, SF3B5, SF3B6, SFPQ, SFSWAP, SIN3A, SKIC2, SLAIN1, SLBP, SLC25A1, SLC25A10, SLC25A5, SLC25A6, SLC4A1AP, SLIT2, SLX9, SMARCA4, SMARCA5, SMARCE1, SMC1A, SMC4, SMCHD1, SMN1, SMN2, SMU1, SNRNP200, SNRNP40, SNRNP70, SNRPA1, SNRPB, SNRPC, SNRPD1, SNRPD2, SNRPD3, SNRPF, SNRPG, SNRPN, SNU13, SON, SPATS2L, SPIN1, SPIN3, SPINDOC, SPOUT1, SPTAN1, SPTB, SPTBN1, SPTBN2, SPTBN4, SPTY2D1, SRP14, SRP72, SRP9, SRPK1, SRPK2, SRRM2, SRRT, SRSF1, SRSF10, SRSF2, SRSF3, SRSF4, SRSF5, SRSF6, SRSF7, SRSF9, SSB, SSRP1, STAU1, STAU2, STK38, STK38L, STRAP, STRBP, SUB1, SUGP2, SUPT5H, SURF6, SUZ12, SYNCRIP, TAB1, TAB2, TAF10, TAF15, TAF4, TARDBP, TASOR, TBC1D4, TBL2, TBL3, TCAF1, TCEAL1, TCF25, TCOF1, TCP1, TENT4B, TERF1, TET2, TEX10, TFB1M, THAP11, THOC1, THOC2, THOC5, THRAP3, TMA16, TMPO, TNRC6B, TOE1, TOP1, TOP2A, TPM3, TPR, TPX2, TRA2A, TRA2B, TRIM28, TRIM56, TRIP12, TRMT1L, TSLIG3A, TSPYL1, TSR1, TUBA1A, TUBA4A, TUBB, TUBB4B, TUT7, TXN, TXNDC12, TXNDC5, TXNRD1, U2AF1, U2SURP, UBA1, UBA52, UBA6, UBE2O, UBR5, UGGT1, UPF1, UPF3B, URB1, URB2, USP10, USP39, USP9X, UTP11, UTP14A, UTP18, UTP20, VIM, WDR12, WDR18, WDR3, WDR33, WDR36, WDR43, WDR46, WDR5, WDR6, WDR74, WDR75, WDR77, WIZ, XRCC5, XRCC6, XRN2, YBX1, YBX3, YLPM1, YTHDC2, YTHDF2, YWHAB, YWHAE, YWHAQ, YWHAZ, ZBTB1, ZBTB11, ZBTB24, ZC2HC1A, ZC3H11A, ZC3H13, ZC3H15, ZC3H3, ZC3H4, ZC3H8, ZC3HAV1, ZCCHC3, ZCCHC9, ZFR, ZKSCAN8, ZNF16, ZNF184, ZNF22, ZNF275, ZNF292, ZNF326, ZNF346, ZNF358, ZNF460, ZNF48, ZNF512, ZNF629, ZNF638, ZNF664, ZNF668, ZNF689, ZNF768, ZNF771, ZNF787, ZNHIT6, ZRANB2, ZYX

Column: NIHMS1525330-supplement-Dataset_2.xlsx-FKBP12_NLS_protein_2_µM_Rep3-Symbol
Caption: 10 µM compared to DMSO-treated control cells (Fig. 3d, Supplementary Fig. 5b, c, and **Supplementary Dataset 2**)
Genes (774): ABCF1, ABT1, ACBD6, ACIN1, ACLY, ACTA1, ACTB, ACTBL2, ADAR, AFG2A, AGTPBP1, AIMP1, AKAP1, AKAP9, ALDH18A1, ALDH1B1, ALDH2, ALYREF, AMOT, ANKHD1, ANKRD17, ANKRD28, APOBEC3C, ARHGEF2, ASCC3, ASPH, ATAD3A, ATAD3B, ATP6V1A, ATP6V1B2, ATXN2L, AURKA, AURKB, BCAS2, BCLAF1, BEND3, BLM, BLOC1S4, BMS1, BOLA2B, BOP1, BRIX1, BUB3, BYSL, C1QBP, C1orf35, C1orf52, C8orf33, CAMSAP3, CAPRIN1, CAPZA1, CAPZA2, CAPZB, CBS, CBX3, CBX4, CCAR2, CCDC137, CCDC59, CCDC86, CCT2, CCT4, CCT5, CCT8, CDC5L, CDCA8, CDK13, CDKN2A, CEBPZ, CHD4, CHERP, CHLSN, CHTOP, CIRBP, CKAP4, CKAP5, CKB, CLIP2, CLNS1A, CLSPN, CMAS, CMSS1, COPA, CORO1C, CPSF1, CRKL, CSDE1, CSNK1A1, CSNK1E, CSNK2A1, CSNK2A2, CSNK2B, CTCF, CTPS1, DAP3, DARS1, DCAF16, DDB1, DDT, DDTL, DDX1, DDX10, DDX17, DDX18, DDX20, DDX21, DDX24, DDX27, DDX31, DDX39B, DDX3X, DDX41, DDX47, DDX49, DDX5, DDX50, DDX51, DDX52, DDX54, DDX55, DDX56, DDX6, DEK, DHX15, DHX29, DHX30, DHX33, DHX36, DHX37, DHX57, DHX9, DICER1, DIMT1, DKC1, DNAJA1, DNAJC13, DOCK7, DPY30, DRG1, DYNC2H1, DYNLL1, EBNA1BP2, EEF1A1, EEF1B2, EEF1D, EEF1G, EEF2, EFTUD2, EIF2B1, EIF2S1, EIF2S2, EIF2S3, EIF3A, EIF3B, EIF3D, EIF3F, EIF3G, EIF3I, EIF4A1, EIF4A3, EIF4B, EIF4G1, EIF5AL1, EIF5B, EIF6, ELAVL1, ELOB, EMG1, EPRS1, ERH, ESF1, EWSR1, EXOSC1, EXOSC10, EXOSC2, EXOSC3, EXOSC4, EXOSC5, EXOSC6, EXOSC7, EXOSC8, EXOSC9, FAM32A, FARSB, FASN, FAU, FBL, FIP1L1, FKBP1A, FKBP1C, FLNA, FMR1, FTSJ3, FUBP3, FUS, FXR1, FXR2, G3BP1, G3BP2, GAR1, GART, GATAD2A, GATAD2B, GATD3, GEMIN4, GEMIN5, GLYR1, GNL2, GNL3, GNL3L, GOLGA2, GPATCH4, GRSF1, GRWD1, GTF2H2C_2, GTF2I, GTF3C1, GTF3C2, GTF3C3, GTF3C4, GTF3C5, GTPBP4, H1-0, H1-10, H1-2, H1-5, H1-6, H2AC1, H2AC17, H2AC20, H2AC21, H2AJ, H2AX, H2AZ1, H2AZ2, H2BC12L, H2BC13, H2BC14, H2BC18, H3-3B, H3-7, H3C12, H4C16, HACD3, HADHA, HDAC1, HDAC2, HDX, HEATR1, HERC5, HMX3, HNRNPA0, HNRNPA1, HNRNPA1L2, HNRNPA2B1, HNRNPA3, HNRNPAB, HNRNPC, HNRNPD, HNRNPDL, HNRNPF, HNRNPH1, HNRNPH2, HNRNPK, HNRNPL, HNRNPM, HNRNPR, HNRNPU, HNRNPUL1, HNRNPUL2, HP1BP3, HSPA1B, HSPA1L, HSPA4, HSPA5, HSPA6, HSPA8, HSPA9, HSPD1, HTATSF1, HUWE1, IARS1, IGF2BP1, IGF2BP2, IGF2BP3, IK, ILF2, ILF3, IPO4, IPO8, IQGAP1, IRS4, ISG20L2, IVNS1ABP, JAK1, JMJD6, KCTD17, KCTD2, KCTD5, KHDRBS1, KIAA1614, KIF11, KIF20B, KIF2A, KIF2C, KNOP1, KPNA2, KRI1, KRR1, KRT1, KRT10, LARP1, LARP4, LAS1L, LBR, LEO1, LLPH, LRPPRC, LRRC59, LRRFIP1, LSM4, LTV1, LYAR, MACROH2A1, MAGED2, MAK16, MAP1B, MAP4, MAP7, MATR3, MAZ, MIF, MKI67, MORC2, MORF4L1, MOV10, MPHOSPH10, MPHOSPH6, MRM3, MROH2B, MRPL12, MRPL15, MRPL22, MRPS17, MRPS18B, MRPS22, MRPS23, MRPS5, MRPS7, MRTO4, MSI1, MSI2, MTA2, MTDH, MTPAP, MTREX, MYBBP1A, MYCBP, MYH9, MYL6, MYO1D, NACA, NAP1L1, NAT10, NCAPD2, NCAPH, NCBP1, NEFH, NEK9, NEMF, NFX1, NHP2, NIFK, NKRF, NOC2L, NOC3L, NOC4L, NOL10, NOL6, NOL7, NOL9, NOLC1, NOM1, NONO, NOP10, NOP14, NOP16, NOP2, NOP53, NOP56, NOP58, NPM1, NPM3, NSA2, NSD2, NSUN2, NSUN5, NUCLEOLIN, NUFIP2, NUP153, NUP42, NUSAP1, NVL, NXN, OTUD4, P4HB, PABPC1, PABPC1L2B, PABPC4, PABPC5, PAK1IP1, PARP1, PARP2, PBRM1, PCBP1, PCBP2, PDCD11, PDIA3, PDIA4, PDIA6, PELP1, PES1, PFAS, PFKFB3, PGAM5, PHAX, PHF6, PHRF1, PLK1, PLRG1, PLS3, PNN, PNO1, POLDIP3, POLR1A, POLR1B, POLR1E, POLR1G, POLR2A, POLR2B, POLRMT, POP1, POP4, POP7, PPAN, PPAN-P2RY11, PPIA, PPM1G, PPP1CB, PPP1CC, PPP1R10, PPP2R2A, PPP6R3, PRC1, PRDX1, PRDX4, PRKDC, PRKRA, PRMT1, PRMT5, PRP4K, PRPF19, PRPF3, PRPF31, PRPF4, PRPF6, PRPF8, PRRC2A, PRRC2B, PRRC2C, PSIP1, PSMA5, PTBP1, PTOV1, PUF60, PUM3, PURA, PWP1, PWP2, PYM1, RABGGTB, RAE1, RARS1, RBBP4, RBBP7, RBM10, RBM14, RBM19, RBM28, RBM3, RBM34, RBM39, RBM4, RBM4B, RBMX, RCC2, RCL1, REXO4, RFC2, RFC5, RIOK1, RIOX2, RMP64, ROCK1, RPF1, RPF2, RPL10, RPL10A, RPL11, RPL12, RPL13, RPL13A, RPL14, RPL15, RPL17, RPL18, RPL18A, RPL19, RPL21, RPL22, RPL22L1, RPL23, RPL23A, RPL24, RPL26, RPL27, RPL27A, RPL28, RPL29, RPL3, RPL30, RPL31, RPL32, RPL34, RPL35, RPL35A, RPL36, RPL36AL, RPL37A, RPL38, RPL39, RPL3L, RPL4, RPL5, RPL6, RPL7, RPL7A, RPL7L1, RPL8, RPLP0, RPLP1, RPLP2, RPP25L, RPP30, RPS10, RPS11, RPS12, RPS13, RPS14, RPS15, RPS15A, RPS16, RPS17, RPS18, RPS19, RPS19BP1, RPS2, RPS20, RPS23, RPS24, RPS25, RPS27, RPS27A, RPS27L, RPS28, RPS29, RPS3, RPS3A, RPS4X, RPS5, RPS6, RPS7, RPS8, RPS9, RRBP1, RRP1, RRP12, RRP15, RRP1B, RRP7A, RRP8, RRS1, RSBN1, RSBN1L, RSL1D1, RTCB, RUVBL1, RUVBL2, SAP30, SART1, SART3, SBF1, SDAD1, SEC16A, SEC63, SERBP1, SF3A1, SF3A2, SF3A3, SF3B1, SF3B2, SF3B3, SF3B4, SF3B5, SF3B6, SFPQ, SIN3A, SKIC8, SKP1, SLC25A10, SLC25A13, SLC25A4, SLC25A5, SLC25A6, SLIT2, SLX9, SMARCA4, SMARCA5, SMARCC1, SMARCC2, SMARCE1, SMC4, SMCHD1, SMU1, SNRNP200, SNRNP40, SNRPA1, SNRPB, SNRPC, SNRPD1, SNRPD2, SNRPD3, SNRPE, SNRPG, SNRPN, SNU13, SPATS2L, SPIN1, SPINDOC, SPTAN1, SPTBN1, SPTY2D1, SRP14, SRP68, SRP72, SRP9, SRPK1, SRPK2, SRRM2, SRSF1, SRSF10, SRSF12, SRSF2, SRSF3, SRSF5, SRSF6, SRSF7, SRSF9, SSB, STAU1, STK38, STK38L, STRAP, STRBP, SUB1, SUPT5H, SURF6, SYNCRIP, TAB1, TAF15, TAF1C, TAF2, TAF4, TARDBP, TASOR, TBC1D4, TBL2, TBL3, TCAF1, TCOF1, TEX10, THAP11, THOC2, THOC3, THOC5, THRAP3, TMA16, TMPO, TNRC6B, TOE1, TOP1, TP53, TPM3, TPX2, TRA2A, TRA2B, TRANK1, TRIM26, TRIM28, TRMT1L, TSLIG3A, TSR1, TUBA1A, TUBA4A, TUBB, TUBB4B, TUT7, TXN, TXNDC12, TXNRD1, TXNRD2, U2SURP, UBE2O, UGGT1, UPF1, UPF3B, URB1, URB2, USP10, USP39, UTP11, UTP14A, UTP18, UTP20, UTP4, VARS1, VIM, WDR12, WDR3, WDR36, WDR43, WDR46, WDR5, WDR55, WDR6, WDR74, WDR75, WDR77, XRCC5, XRCC6, XRN2, YBX1, YBX3, YLPM1, YTHDC2, YWHAB, YWHAE, YWHAQ, YWHAZ, ZC2HC1A, ZC3H13, ZC3H15, ZC3HAV1, ZC3HAV1L, ZCCHC9, ZFR, ZNF346, ZNF48, ZNF574, ZNF629, ZNF668, ZNF689, ZNF768, ZRANB2
